Paper: PMC6986812
Source: Rummagene, which extracts columns of genes from supplementary tables. Genes are given as human symbols even where the study used another organism, and not in the table's order.

Column: v1.xml-Table_I-GENE
Genes (5): TREX1, NOTCH3, COL4A1, HTRA1, GLA
